Paper: PMC6968999
Source: Rummagene, which extracts columns of genes from supplementary tables. Genes are given as human symbols even where the study used another organism, and not in the table's order.

Column: 41598_2019_57164_MOESM1_ESM.docx-2-Genes
Caption: A total of 4**1**  Supplementary Information
Genes (6): CTNNB1, CREBBP, SMAD4, PIK3CA, GNAS, MET
